Paper: PMC3712720
Source: Rummagene, which extracts columns of genes from supplementary tables. Genes are given as human symbols even where the study used another organism, and not in the table's order.

Column: cancers-04-00904.nxml--NCBI_Name
Caption: by the observation that ENL interacts with AF4, AFF4 (AF4/FMR2 family member 4, see **Table 3**)  MLL interactome names and interactionsMLLT3MLLT1ELLELL2EAF1EAF2CCNT1(pTEFb)CDK9(pTEFb)AFF1AFF2AFF3AFF4DOT1LCBX8BRD4PAF1
Genes (14): AFF1, AFF2, AFF3, AFF4, BRD4, CBX8, DOT1L, EAF1, EAF2, ELL, ELL2, MLLT1, MLLT3, PAF1
